Gene lists read by software from the paper's tables and supplementary files (Rummagene). Names were converted to human gene symbols, whatever the organism studied; row order is not kept.

Genes (33): BLTP1, PIEZO2, L1CAM, SOS1, LSS, PTPN11, COL4A1, COL4A2, ARID1B, EHMT1, EFTUD2, PTCH1, OPHN1, PNKP, SON, ASPM, FGFR3, TUBB2A, TMEM237, TUBB3, NSD1, YY1, TUBA1A, ANKRD11, NIPBL, AHDC1, FGFR2, FLNA, CCDC88C, NFIX, SMC3, PDHA1, TREX1
Column: MGG3-12-e70016.nxml-TABLE_2-Gene

Paper: PMC11447275
